Paper: PMC6886489
Source: Rummagene, which extracts columns of genes from supplementary tables. Genes are given as human symbols even where the study used another organism, and not in the table's order.

Column: peerj-07-7791-s002.xlsx-TABLE-Unnamed_0
Caption: five cold response clusters (CR), and six water deficiency response (WDR) clusters (Fig. 1A; **Table S2**)  The analysis of the antioxidant genes expression in rice.The data are given for the clusters of experimental replicates indicating cold response (CR) and water deficiency response (WDR) identified in the present work. The rows display the Fold Change of Gene expression values (red is for upregulated genes, green is for downregulated genes) and the corresponding confidence value counted for the gene (bold font is for reliable values). The Enzymatic class header breaks genes into relevant classes (ascorbate peroxidase (APX), catalase (CAT), dehydroascorbate reductase (DHAR), glutathione peroxidase (GPX), glutathione reductase (GR), monodehydroascorbate reductase (MDHAR), superoxide dismutase (SOD))  Click here for additional data file
Genes (8): CORO2A, CR1, CR2, WDR1, WDR3, WDR4, WDR5, WDR6
